Paper: PMC12883445
Gene lists read by software from the paper's tables and supplementary files (Rummagene). Names were converted to human gene symbols, whatever the organism studied; row order is not kept.

Column: vbag002.nxml-Table_1-25_VAF_75
Genes (18): GAGE2A, RBMX, SPANXD, PWWP4, RLIM, XAGE3, VCX, GAGE12B, GAGE10, SLC25A5, MAGEC1, SPANXB1, DDX53, GAGE13, ZXDB, VCX3B, LRCH2, CT45A3

Column: vbag002.nxml-Table_1-45_VAF_55
Genes (17): XAGE3, SPANXD, MAGEC1, VCX2, FAM236C, VCX3B, SLC25A5, RBMX, RLIM, CT45A3, DDX53, DMRTC1, SPANXB1, PWWP4, GAGE10, PNMA6A, ZXDB

Column: vbag002.nxml-Table_1-Unnamed_4
Genes (17): ZXDB, XAGE3, SPANXB1, RLIM, PWWP4, FAM236C, GAGE10, CT45A3, GAGE12J, RBMX, DDX53, PNMA6A, SLC25A5, VCX3B, DMRTC1, VCX2, MAGEC1
